Paper: PMC9820541
Gene lists read by software from the paper's tables and supplementary files (Rummagene). Names were converted to human gene symbols, whatever the organism studied; row order is not kept.

Column: ijms-24-00265.nxml--TLRs_Focus
Genes (5): TLR2, TLR3, TLR4, TLR7, TLR9
